Paper: PMC11142722 (part 1 of 2)
Gene lists read by software from the paper's tables and supplementary files (Rummagene). Names were converted to human gene symbols, whatever the organism studied; row order is not kept.

Column: ppat.1012058.s008.xlsx-S1-Gene_Name; ppat.1012058.s009.xlsx-S2-Unnamed_0; ppat.1012058.s009.xlsx-S2-5-fold_enriched_in_WT
Genes (576): A2M, ABCE1, ACACA, ACACB, ACTB, ACTG2, ACTN1, ADAR, ADNP, AFF4, AGFG1, AHCTF1, AHDC1, AHNAK, AHR, AKAP8, ALB, ANKHD1, ANLN, ANXA1, ANXA2, ANXA5, APBB1, APOA1, APOBEC3C, AQR, ARF4, ARG1, ARHGEF2, ARID1A, ARID1B, ASCC3, ASH2L, ATAD3A, ATF7, ATP2A2, ATP5F1A, ATRX, AURKB, BARD1, BAZ1B, BCL9L, BCLAF1, BCOR, BPTF, BRCA1, BRD4, BRD8, BUD13, C3, CBX3, CBX8, CCAR2, CCDC174, CCNT1, CCT8, CDC27, CDC5L, CDC73, CDCA2, CDCA5, CDK11A, CDKN2AIP, CFL1, CHAMP1, CHD1, CHD3, CHD4, CHD8, CHERP, CKAP4, CLSPN, CMTR1, CNN2, COL6A3, CPSF3, CPSF6, CPSF7, CREBBP, CRTC3, CTR9, CTTN, CUL4B, CUX1, CYLD, DBT, DCD, DCLRE1A, DDX17, DDX18, DDX3X, DDX3Y, DDX42, DDX46, DDX5, DHX15, DHX30, DHX38, DHX9, DIDO1, DNTTIP1, DSC1, DSG1, DSP, DVL2, DVL3, DYNLL1, E2F6, ECT2, EEF1A1, EEF2, EHMT1, EHMT2, EIF2AK2, EIF4G1, EIF4G2, EMD, EMILIN1, EMSY, ENO1, EP300, EP400, EPC2, ESS2, ETS1, ETS2, EXOSC10, FAM50A, FARP1, FBL, FIP1L1, FLG, FLG2, FLNA, FLNC, FN1, FOSL2, FOXK1, FOXO3, FTSJ3, FUBP1, FUBP3, FUS, FXR1, GAPDH, GATAD2A, GATAD2B, GLYR1, GNL3, GPATCH1, GPATCH4, GSDMA, GSN, GTF2B, GTF2F2, GTF2I, GTSE1, HCFC1, HCFC2, HDAC2, HDGFL2, HELLS, HELZ2, HERC5, HLCS, HNRNPA0, HNRNPA1, HNRNPA2B1, HNRNPA3, HNRNPF, HNRNPH1, HNRNPK, HNRNPL, HNRNPM, HNRNPR, HNRNPU, HNRNPUL1, HNRNPUL2, HP1BP3, HRNR, HSP90AB1, HSP90B1, HSPA1B, HSPA5, HSPA8, HSPA9, HSPB1, HSPG2, HSPH1, IFI16, IFIT1, IGBP1, IK, ILF3, ILKAP, INCENP, ING3, IPO7, IRS1, ISG15, JMJD1C, JUNB, JUND, JUP, KANK2, KAT5, KDM3B, KDM6A, KHSRP, KIF20B, KIF22, KIF4A, KMT2A, KMT2C, KPNA1, KPNA2, KPNA3, KPNB1, L3MBTL2, LBR, LENG8, LGALS1, LIN54, LIN9, LMNA, LRIF1, LRP1, LRRC42, LYPLA2, LYZ, MAGED1, MAGED2, MAML1, MAMLD1, MAP4, MASTL, MATR3, MCCC1, MCCC2, MCM10, MECOM, MED12, MED15, MED23, MEF2D, MGA, MIDEAS, MITF, MKI67, MLH1, MORC4, MRE11, MSH6, MTA1, MTA2, MTF1, MYBBP1A, MYBL1, MYH9, NAB1, NAP1L1, NCBP3, NCK2, NCOA1, NCOA2, NCOA3, NCOR1, NCOR2, NFAT5, NFIC, NFIX, NIPBL, NOL6, NONO, NOP56, NOSIP, NPM1, NSD2, NSD3, NUCLEOLIN, NUDT21, NUMA1, NUP153, NUP50, OCRL, OGT, ORC3, P4HB, PAF1, PAPOLG, PARP1, PAXIP1, PC, PCBP1, PCBP2, PCCA, PCCB, PCGF6, PCNP, PDLIM7, PDS5A, PFKP, PHAX, PHF14, PHF2, PHF21A, PHF8, PHGDH, PIAS1, PIAS2, PIAS3, PIAS4, PIP, PKM, PLEC, PML, PMS1, POGZ, POLDIP3, POLR3F, PPP1CA, PPP1R10, PPP2R1A, PRDX1, PRDX2, PRKDC, PRPF3, PRPF31, PRPF4, PRPF40A, PRPF6, PRR12, PRRC2B, PSIP1, PSME3, PSME3IP1, PTBP1, QRICH1, QSER1, RAB13, RACGAP1, RACK1, RAD54L2, RAI1, RAN, RANBP2, RAVER1, RBBP6, RBBP7, RBM10, RBM14, RBM17, RBM19, RBM22, RBM25, RBM27, RBM39, RBM5, RBM6, RBMX, RBP4, RECQL, RFC1, RFX7, RIF1, RNF169, RNF2, RPA1, RPL10, RPL11, RPL13, RPL15, RPL17, RPL18, RPL18A, RPL19, RPL21, RPL23, RPL24, RPL27A, RPL28, RPL29, RPL3, RPL34, RPL36AL, RPL37A, RPL38, RPL4, RPL6, RPL8, RPLP0, RPN1, RPRD2, RPS11, RPS12, RPS13, RPS14, RPS15A, RPS16, RPS17, RPS18, RPS2, RPS20, RPS23, RPS25, RPS26, RPS27A, RPS27L, RPS29, RPS3, RPS3A, RPS4X, RPS6, RPS6KA3, RPS8, RPS9, RRBP1, RRM1, RRP1B, RTF1, S100A8, S100A9, SAFB, SAMHD1, SART1, SART3, SBNO1, SBSN, SCML2, SCYL1, SEC13, SEC16A, SEC22B, SEC23A, SEC23B, SEC23IP, SEC24A, SEC24B, SEC24C, SEC24D, SEC31A, SEC61A1, SENP6, SERPINA1, SERPINA3, SERPINB12, SERPINH1, SF1, SF3B1, SF3B2, SF3B3, SFN, SFPQ, SGO2, SLC25A1, SLC25A3, SLC25A5, SLC25A6, SLTM, SLU7, SLX4, SMARCA1, SMARCA2, SMARCA4, SMARCA5, SMARCC1, SMARCC2, SMARCD3, SMCHD1, SNRNP200, SNRPB, SNW1, SNX18, SOX9, SP100, SPART, SPATA2, SPATS2L, SPDL1, SRFBP1, SRRM2, STAMBPL1, STAT1, STAT2, STAT3, STAU1, STEEP1, STRBP, STT3A, SUGP1, SUGP2, SYMPK, SYTL4, TAF15, TAGLN, TAGLN2, TARDBP, TASOR, TCERG1, TCF12, TCF20, TCOF1, TCP1, TDP2, TEAD1, TERT, TF, TGM3, THRAP3, TKT, TLK2, TMEM263, TMPO, TNRC6A, TOP2B, TOX4, TPX2, TRERF1, TRIM22, TRIM24, TRIM27, TRIM28, TRIM33, TRIM56, TRIP12, TRMT1L, TRRAP, TSHZ3, TUBA1B, TUBA1C, TUBB, TUBB2A, TUBB3, TUBB4B, TUBB6, TUFM, TXN, TXNL1, U2SURP, UBAP2L, UIMC1, UPF1, UQCRC2, USP7, VDAC2, VDAC3, VIM, WAPL, WDR36, WDR5, WDR70, WIZ, WRNIP1, XAB2, XRCC5, YAP1, YLPM1, YTHDF3, ZBTB10, ZBTB33, ZC3H11A, ZC3H14, ZC3HAV1, ZFP91, ZFR, ZMYM4, ZMYND8, ZNF148, ZNF280D, ZNF281, ZNF318, ZNF384, ZNF451, ZNF512B, ZNF609, ZNF638

Column: ppat.1012058.s011.xlsx-S4-Input_list
Genes (66): AHR, ANXA5, ARID1B, ATF7, AURKB, BRD8, CDC27, CDCA5, CREBBP, CUL4B, DNTTIP1, DVL2, EP300, EPC2, ESS2, ETS1, ETS2, FBL, FOSL2, FOXO3, HSP90B1, ING3, LIN9, MED15, MTF1, NCOA1, NCOA2, NSD3, P4HB, PAXIP1, PHF14, PHF2, PIAS1, PIAS2, PIAS3, PIAS4, PML, POLR3F, PSIP1, PSME3IP1, QSER1, RAD54L2, RAI1, RBBP7, RBM22, RFX7, RNF169, RPS6KA3, SCML2, SERPINA3, SLX4, SMARCA1, SMARCA5, SMCHD1, STAT1, STAT2, STAT3, TEAD1, TOP2B, TRIM24, TRIM33, TRRAP, UIMC1, YAP1, ZNF280D, ZNF281

Column: ppat.1012058.s012.xlsx-S5-D_Gene_List_Into_Reactome
Genes (238): ABCA13, ABI3BP, ACAT2, ADAMTS19, AEBP1, AHNAK2, AIFM1, AKT1S1, ALAS1, ALDOC, ALS2, ANK1, ANO1, APBB1IP, APTX, ARHGAP22, ASPH, ATP1A2, ATXN2L, AURKA, BCL2L1, BCS1L, BHLHE40, BMAL2, BRIP1, C6, CD163L1, CD320, CD63, CD68, CDC50A, CDCA8, CDKN2A, CDKN2B, CDKN3, CEACAM19, CEMIP, CENPH, CENPU, CFAP251, CHURC1, CLCC1, CNIH3, CNOT9, COL13A1, CRYZL1, CTHRC1, DAB1, DACT1, DCDC2, DDIT4L, DDX60L, DENND3, DEPP1, DHCR24, DHCR7, DLGAP5, DLL4, DNER, DOCK10, E2F7, EBNA1BP2, EBP, ESM1, FABP3, FADS1, FADS2, FAM162B, FASN, FAT3, FDFT1, FIBIN, FMN1, FNIP1, FOXL2, FOXL2NB, FRMD3, GABARAPL2, GABRB1, GADD45A, GALNT11, GALNT3, GALNT6, GAS6, GCNT2, GDF5, GFOD1, GFRA1, GLYATL2, GNAS, GOLGB1, GRAMD1B, HBE1, HDAC9, HMGA2, HMGCR, HMGCS1, HMSD, HTATIP2, IDI1, IFI6, IGFBP6, IGSF10, IL32, IL4I1, INSIG1, IP6K3, ITGA6, ITGBL1, KCNJ6, KCNQ3, KCTD10, KIAA0930, KIRREL3, KLHL4, KMT2A, KNL1, L1CAM, LCTL, LDHA, LDLR, LIF, LIPG, LOXL2, LRATD1, LRP6, LRRC15, LRRC17, LRRC3, LRRN4CL, LSAMP, LSS, LZTFL1, MAGI2, MAP1B, MAP2, MAP3K7, MAPRE2, MED15, MMAB, MSMO1, MSX1, MTSS1, MVD, MYOF, NABP1, NADK2, NCAM2, NCK1, NFE2L1, NFU1, NLRP10, NPTX1, NRXN3, NT5C2, NT5E, NTM, OBSCN, OSBPL3, OXTR, PARVB, PCDHGA7, PCSK9, PCYT2, PDE11A, PHC3, PKIG, PLA2G3, PNPLA4, PODXL, POLR3G, POU2F2, PRRX1, PSG1, PSG5, PSME2, PTX3, PVR, QKI, RACGAP1, RCN3, RELN, RHBDL2, RHOD, RIMS1, RNF144B, SC5D, SCAMP1, SCD, SCG5, SERPINB2, SERPINB7, SFRP1, SGIP1, SH3TC2, SHISA3, SIGLEC15, SKA3, SLC14A1, SLC16A3, SLC16A4, SLC35A3, SLC7A14, SLIT2, SMURF1, SNRPA1, SOD2, SPON2, SQLE, SRGN, SRSF7, SSTR1, STAG2, STARD4, STEAP3, STXBP1, SWAP70, SYNE1, TAC3, TAF8, TCAIM, TEX29, TIRAP, TMEM154, TNFSF4, TNFSF9, TNNT1, TRPV2, TXNDC11, TXNRD1, USP32, VSIR, WNT16, WWC1, XYLT1, ZNF106, ZNF396, ZNF668

Column: ppat.1012058.s014.xlsx-S7-Gene_List_Into_Reactome
Genes (384): ABCB1, ACKR4, ACSS3, ADAMTS19, AEBP1, AGPAT3, AHNAK2, ANGPTL1, ANK1, ANKRD45, ANO1, ANPEP, ANXA3, APBB1IP, APBB2, APH1B, APOL1, APOL3, ARL9, ATF3, ATG4C, ATP10A, ATP1A2, ATP2B4, ATP5MF, AZIN1, BATF2, BATF3, BCL2L1, BIRC3, BLZF1, BRAF, BRIP1, BST2, BTC, C1GALT1, C1orf115, C3AR1, C6, C7, CACNG8, CADPS2, CALCRL, CAPRIN2, CCAR1, CCL5, CCR1, CD164, CD274, CD34, CD38, CD44, CD47, CD5L, CD68, CD74, CDCP1, CDKN2A, CHRNA1, CHSY3, CIART, CIITA, CLEC2B, CMPK2, CNDP2, CNIH3, CNOT9, COA8, COL11A1, COLGALT1, COXFA4L3, CRYBG1, CSF1, CTHRC1, CTSS, CXCL10, CXCL11, CXCL9, CYP51A1, DAB2, DAPP1, DCBLD2, DDIT3, DDX39B, DDX60L, DENND1A, DENND2D, DGKB, DHPS, DHX58, DNAJC6, DNALI1, DOCK9, DPYS, DSP, DST, EBI3, EHD4, EIF2AK2, EPSTI1, ERAP2, ESM1, ETV7, FABP3, FAM162B, FAS, FAT3, FMN1, FOSL1, FOXL2, FRMD3, GABRA4, GADD45A, GALNT3, GALNT6, GBP1, GBP2, GBP3, GBP4, GBP5, GBP6, GBP7, GCNT2, GCNT4, GDF5, GDF6, GMNC, GMPR, GOLGB1, GPR161, GRIP2, GRPR, HACD4, HAVCR2, HDAC9, HDX, HELZ2, HERC3, HERC5, HERC6, HHEX, HLA-F, HMGA2, HMGCS1, HMSD, HSH2D, HSPA6, HTATIP2, ICAM1, IDO1, IER5, IFI16, IFI27, IFI30, IFI35, IFI44, IFI44L, IFI6, IFIH1, IFIT1, IFIT2, IFIT3, IFITM1, IFITM2, IGFBP6, IGFBP7, IGSF23, IL18BP, IL4I1, ILF3, IPO5, ISG15, ISG20, ITGA6, ITGBL1, JADE2, KCNQ3, KCNS3, KCTD14, KIFAP3, KLHL38, KLHL4, KRT19, L1CAM, LAP3, LCTL, LGALS8, LGALS9, LGMN, LIPA, LIPG, LRATD1, LRRC15, LRRC3, LRRC37A3, MAP10, MAP1S, MAP2, MAP9, MCFD2, MCUB, MDP1, MECOM, MILR1, MLKL, MLYCD, MMP13, MRGPRX3, MRPL24, MSMO1, MSX1, MUC1, MX1, MX2, MYH9, NAV3, NCAM2, NCOA2, NFE2L3, NKAIN1, NLRP10, NMI, NPFFR2, NPTX1, NR5A2, NRP2, NRXN3, NT5C3A, NT5E, NUGGC, OAS1, OAS2, OAS3, OASL, OPTN, OXTR, PARP12, PARP14, PAX8, PCDH10, PCLO, PCSK9, PDE4DIP, PDGFRL, PDZD2, PHACTR4, PHC3, PI4K2B, PIK3AP1, PITX2, PKIB, PLAAT2, PLAAT4, PLAC8, PLCL1, PLEKHA4, PLEKHG4B, PLEKHN1, PLPP7, PLPPR4, PML, PNPLA4, PODXL, POU2F2, PPM1K, PRRG4, PRRX1, PRSS53, PSMA4, PSMB9, PTCHD4, PTGIR, PTPRA, PXDNL, RBMS2, RELN, RERE, RET, RGMB, RGS19, RHBDL2, RIGI, RIMS1, RNF144B, RNF19B, RNF213, RRAS2, RSAD2, RTP4, RUBCN, RUNX1, SAA2, SAMD9, SAMD9L, SAMHD1, SCIN, SDK2, SECTM1, SEMA7A, SEPTIN9, SERPINB10, SERPINB2, SERPINB7, SETD7, SFRP1, SHFL, SIGLEC15, SIX1, SLAMF8, SLC14A1, SLC15A3, SLC25A28, SLC37A3, SLC38A4, SLFN11, SLFN12, SLIT2, SMARCA2, SP100, SP110, SP140, SPAG16, SPATS2L, SPON2, SPTBN5, SQOR, ST8SIA6, STARD4, STAT1, STAT6, STEAP1, STIP1, STOML1, STX11, SULF1, SYNM, SYT1, TACR1, TAP1, TAP2, TBC1D1, TDRD7, TGM1, TGM2, THEMIS2, TLR2, TLR3, TMA16, TMEM106A, TMEM140, TMEM154, TMEM263, TMEM62, TNFSF10, TNFSF13B, TNFSF18, TNFSF9, TNNT1, TNS1, TRANK1, TREX1, TRIM14, TRIM21, TRIM22, TRIM5, TRPV1, TRPV2, TSPAN33, TXNIP, UGGT2, UNC93B1, USP18, VAMP5, VDAC3, VEGFC, VSIR, WARS1, WDR17, XDH, ZBP1, ZC3HAV1, ZFHX4, ZNF391, ZNFX1

Column: ppat.1012058.s015.xlsx-S8-A_Genes_down_in_HCMV_dUL26
Genes (1509): ABCA1, ABCA4, ABCA6, ABCA8, ABCC3, ABCC4, ABCC9, ABCD1, ABHD14B, ABI3, ABI3BP, ABLIM3, ACKR3, ACKR4, ACOT2, ACOX2, ACP3, ACSL5, ACTA2, ACTBL2, ACTG2, ACTN2, ACTR3, ACVRL1, ADA2, ADAM17, ADAM9, ADAMTS1, ADAMTS4, ADAMTS6, ADAMTSL1, ADAMTSL2, ADAP1, ADAR, ADCY7, ADD3, ADGRA2, ADGRE5, ADGRF4, ADGRL4, ADH1B, ADPRHL1, ADTRP, AGA, AGBL2, AGRN, AHRR, AK5, AKNAD1, AKR1B10, AKR1C1, ALCAM, ALDH1A1, ALDH1A2, ALDH3A1, ALDH3B1, ALOX5AP, ALPK1, ALPK2, AMPD3, ANG, ANGPT1, ANGPT2, ANGPTL1, ANGPTL2, ANGPTL4, ANKRD1, ANPEP, ANTXR1, ANXA1, AOX1, APCDD1L, APLN, APOBEC3B, APOBEC3C, APOBEC3D, APOBEC3F, APOBEC3G, APOD, APOL1, APOL2, APOL3, APOL4, APOL6, APP, AQP3, AQP5, ARHGAP18, ARHGAP24, ARHGAP25, ARHGAP30, ARHGDIB, ARL14, ARRDC3, ARSG, ARSI, ARSJ, ARSL, ART3, ASB2, ASB5, ASPA, ASPH, ATP1A2, ATP2B4, ATP5MF-PTCD1, ATP6V0D2, ATP8B1, ATP8B3, ATP8B4, AURKB, AURKC, AVIL, AVPI1, AXDND1, AXL, B2M, B3GALT2, B4GALT1, B9D2, BAALC, BANK1, BATF2, BBOF1, BCL2L1, BCL3, BDKRB1, BDKRB2, BEST2, BEST3, BGN, BIRC3, BIRC5, BIRC7, BMP5, BMPER, BST1, BST2, BTN1A1, BTN3A1, BTN3A2, BTN3A3, C11orf21, C16orf86, C16orf89, C1QTNF1, C1QTNF6, C1QTNF7, C1R, C1RL, C1S, C1orf54, C3, C3AR1, C4A, C4B, C4orf36, C5AR1, C5orf15, C7, C8orf34, CA12, CA9, CACNA1E, CADM1, CALD1, CALHM2, CALHM5, CAMK1G, CAMK2A, CAPN9, CARD16, CASP1, CASP10, CASP4, CASP7, CASP8, CASS4, CATSPER1, CAV1, CAV2, CAVIN2, CAVIN3, CCBE1, CCDC102B, CCDC116, CCDC152, CCDC30, CCDC80, CCDC81, CCDC85B, CCDC89, CCDC9B, CCL2, CCL20, CCL3, CCL5, CCN1, CCN2, CCN4, CCN5, CCNA2, CCND1, CCR1, CCR3, CCR7, CCRL2, CD14, CD151, CD163L1, CD200R1, CD22, CD248, CD274, CD300C, CD302, CD34, CD36, CD38, CD4, CD44, CD68, CD69, CD7, CD74, CD81, CD82, CD96, CDA, CDC42EP2, CDC42EP3, CDCA3, CDCP1, CDH13, CDH6, CDK15, CDKN1A, CEACAM1, CEBPD, CEMIP, CEP126, CEP295NL, CES1, CES3, CETP, CFAP141, CFAP161, CFAP251, CFAP263, CFAP57, CFAP58, CFH, CFLAR, CH25H, CHEK2, CHI3L1, CHMP5, CHN1, CHRM2, CHRNA1, CHRNA4, CHRNB2, CHST14, CIART, CIITA, CIMAP1B, CIT, CITED2, CKAP4, CLCA2, CLDN1, CLDN11, CLDN7, CLEC14A, CLEC2B, CLEC3B, CLEC7A, CLIC2, CLMP, CLSTN1, CMBL, CMKLR1, CMPK2, CMTM6, CMTR1, CNIH3, CNPY4, CNTNAP1, COL11A1, COL14A1, COL15A1, COL16A1, COL17A1, COL1A1, COL1A2, COL3A1, COL4A1, COL4A2, COL4A5, COL4A6, COL5A1, COL5A2, COL5A3, COL6A1, COL6A2, COL6A3, COL7A1, COL8A1, COL9A2, COLEC10, CPA2, CPA4, CPA5, CPA6, CPED1, CPN2, CRABP2, CRB1, CREB3L1, CREB5, CRIM1, CRISPLD2, CRTAP, CSAG1, CSDC2, CSF1, CSF2, CSGALNACT1, CST2, CTBS, CTCFL, CTF1, CTHRC1, CTSC, CTSK, CTSO, CTSS, CUBN, CX3CL1, CXCL10, CXCL11, CXCL5, CXCL8, CYGB, CYP2B6, CYP2J2, CYP3A5, CYP4F11, CYP4V2, CYTL1, DAB2, DAGLA, DAW1, DBP, DCAF4L1, DCBLD2, DCN, DDIT3, DDIT4, DDO, DDR2, DDX60, DDX60L, DENND2A, DENND2B, DHDH, DHRS2, DHX58, DIO2, DISC1, DKK1, DKK3, DMC1, DMKN, DNAH17, DNAH5, DNALI1, DNMBP, DOCK2, DPP4, DPYS, DRAM1, DRAXIN, DRP2, DTX3L, DTX4, DUSP1, DUSP10, DUSP6, DYDC2, EBI3, ECE1, ECM2, EDA2R, EDIL3, EDN1, EDNRA, EEF1AKMT2, EFCC1, EFEMP1, EFEMP2, EGF, EGR1, EHF, EI24, EID3, EIF2AK2, ELAPOR1, ELFN2, ELL2, ELN, EMILIN1, EMP1, EMP3, ENG, ENKUR, ENPP6, EPAS1, EPSTI1, ERAP1, ERAP2, EREG, ERMAP, ESM1, ESPL1, ESPNL, ESRRB, ETV7, EVA1A, EVC, EVI2A, EVI2B, EXO1, EXT1, EXTL1, F2R, F2RL2, F2RL3, F3, FAIM2, FAM111A, FAM167A, FAM167B, FAM180A, FAM50B, FAM90A1, FAP, FAS, FAT1, FAXDC2, FBLN5, FBN1, FBXO39, FBXO5, FCAMR, FCF1, FCGR2A, FCRLA, FDXACB1, FER1L6, FERMT1, FEZ2, FFAR2, FGF1, FGF2, FGF5, FGF7, FGFR1, FGFR4, FGL2, FGR, FHL2, FIBIN, FILIP1L, FJX1, FKBP10, FKBP7, FKBP9, FLRT1, FMN1, FMN2, FN1, FOLR3, FOSL1, FOXF1, FOXF2, FOXJ1, FOXL1, FOXM1, FOXP3, FRMD4A, FRMD6, FRMD8, FRMPD4, FRRS1, FSIP1, FST, FSTL1, FUT3, FXYD2, FZD6, G0S2, GAL3ST1, GAL3ST4, GALC, GALNT12, GALNT15, GALNT2, GALNT4, GALNT5, GALNT9, GAS6, GASK1B, GBP1, GBP2, GBP3, GBP4, GBP5, GDAP1L1, GDF15, GDF5, GDF6, GGN, GGT1, GGT5, GIMAP2, GJA1, GJA5, GJC2, GJD3, GLB1L3, GLI2, GLIPR1, GLP2R, GLRX, GLT8D2, GLYATL1, GMPR, GNA15, GNG11, GNGT2, GP1BA, GPER1, GPNMB, GPR162, GPR19, GPR37, GPR39, GPR65, GPR84, GPRC5A, GPSM3, GPX1, GPX8, GREM1, GREM2, GRIA4, GRIK5, GRIP2, GRK5, GRPR, GSAP, GSDMD, GSG1, GSTO2, GTSE1, GXYLT2, GYPE, H2BC5, HACD4, HAS2, HBD, HBE1, HCAR2, HCFC1R1, HDX, HEATR4, HEG1, HELZ2, HERC5, HERC6, HES1, HFE, HGF, HJURP, HKDC1, HLA-B, HLA-DMA, HLA-E, HLA-F, HMGA2, HMGN2, HMMR, HNMT, HPCAL1, HR, HRC, HRCT1, HRH1, HSD11B1, HSD17B2, HSD17B8, HSD3B7, HSH2D, HSPB6, HTRA3, ICAM1, ICAM2, ICAM4, ID1, ID3, IDO1, IER3, IER5, IFI16, IFI27, IFI35, IFI44, IFI44L, IFI6, IFIH1, IFIT1, IFIT1B, IFIT2, IFIT3, IFITM1, IFITM2, IFITM3, IFNB1, IFNL1, IGDCC4, IGFBP1, IGFBP3, IGFBP4, IGFBP5, IGFBP6, IGFBP7, IKBIP, IKBKE, IKZF3, IL12A, IL13RA2, IL15RA, IL16, IL17B, IL17RE, IL18, IL18BP, IL18R1, IL1B, IL1R1, IL1R2, IL1RN, IL20RB, IL21R, IL22RA1, IL24, IL27, IL31RA, IL32, IL33R, IL34, IL4I1, IL4R, IL6, IL6R, IL7, IL7R, INHBE, INMT, INSC, INSYN2A, INSYN2B, IP6K3, IPCEF1, IQCN, IQGAP3, IRAG1, IRF1, IRF2BPL, IRF7, IRF9, IRS1, ISG15, ISG20, ISLR, ITGA1, ITGA10, ITGA11, ITGA2, ITGA3, ITGA8, ITGAM, ITGB1, ITGBL1, ITIH3, ITIH6, ITM2B, ITPRIP, JPH2, JUP, KANK2, KCNE4, KCNF1, KCNH4, KCNJ15, KCNJ6, KCNMA1, KCNN3, KCNN4, KCNU1, KIAA1755, KIAA2012, KIF15, KIF20A, KIF25, KIF2C, KIRREL3, KISS1, KLF17, KLHDC7A, KLHDC7B, KLHL3, KLHL5, KLK6, KMO, KRABD1, KRT15, KRT17, KRT34, KRT4, KRT7, KRT79, KRT80, KRT81, KRT86, KYNU, LAMA2, LAMA4, LAMB1, LAMB3, LAMC1, LAMC2, LAP3, LAPTM4A, LAPTM4B, LAPTM5, LAT2, LCP2, LDB2, LDB3, LDLR, LETM2, LGALS3, LGALS3BP, LGALS9, LIF, LIMA1, LIPA, LIPC, LMOD1, LNX1, LOX, LOXL1, LOXL2, LOXL3, LPAR1, LPAR6, LPXN, LRIT3, LRRC15, LRRC17, LRRC32, LRRC4B, LRRC8D, LRRN3, LRRN4CL, LRRTM2, LSAMP, LSMEM1, LSMEM2, LSP1, LTBP1, LTBP2, LUM, LURAP1L, LY6E, LY96, LYG1, LYSMD2, MALRD1, MAMDC2, MAP2K6, MAP3K12, MAP3K14, MAP3K7CL, MAPK10, MARVELD1, MASP1, MASTL, MCFD2, MCTP1, MDH1B, MDK, MED20, MEST, MFAP4, MGARP, MGAT5, MGME1, MICAL2, MIDN, MILR1, MINDY4, MISP, MLKL, MME, MMP1, MMP13, MMP14, MMP19, MMP2, MMP3, MMRN2, MND1, MNS1, MOBP, MOV10, MPP4, MPZ, MR1, MRC1, MRGPRF, MSANTD3, MT1E, MT2A, MTMR11, MUC1, MUC12, MUC2, MUC4, MUSK, MVP, MX1, MX2, MXD3, MXRA5, MXRA8, MYBPC2, MYBPH, MYC, MYCBP, MYD88, MYEOV, MYH15, MYH3, MYH7, MYLK, MYO18A, MYO1F, MYOF, MYOM3, MYPN, NAALADL2, NALF1, NAV1, NAV3, NBN, NCAN, NCF1, NCF2, NCKAP5, NDC80, NECTIN2, NECTIN4, NEDD9, NEIL3, NEK6, NEMP2, NES, NEURL1B, NEXN, NFE2, NFE2L3, NFKBIA, NIBAN2, NID1, NID2, NIPAL3, NKAPL, NLRC5, NLRP10, NLRP3, NMI, NNMT, NOG, NPC1L1, NPIPA3, NQO1, NR1D1, NR1H3, NR2F1, NR2F2, NRM, NRP1, NRSN2, NRXN1, NT5E, NTM, NTSR1, NUCKS1, NUDT13, NUDT7, NWD1, NXNL2, NYAP2, OAF, OAS1, OAS2, OAS3, OASL, OLFML2A, OLFML3, OLR1, OMP, OR51E2, ORAI3, OSBPL7, OSMR, OTOF, OXTR, P2RX1, P2RX6, P2RX7, P4HA1, P4HA3, PADI2, PADI3, PALMD, PAMR1, PAPPA, PAPPA2, PAPSS2, PARP10, PARP12, PARP14, PARP3, PARP9, PATL2, PAX8, PBX1, PCDH18, PCDHA1, PCDHA7, PCDHB10, PCDHB13, PCDHB15, PCDHB16, PCDHB7, PCDHB8, PCDHB9, PCDHGA1, PCDHGA10, PCDHGA11, PCDHGA12, PCDHGA2, PCDHGA3, PCDHGA4, PCDHGA5, PCDHGA6, PCDHGA7, PCDHGA8, PCDHGA9, PCDHGB1, PCDHGB2, PCDHGB3, PCDHGB4, PCDHGB5, PCDHGB6, PCDHGB7, PCDHGC3, PCDHGC4, PCDHGC5, PCLAF, PCYOX1, PDCD1LG2, PDE10A, PDE4B, PDE5A, PDE6A, PDE6G, PDE7B, PDGFC, PDGFRA, PDGFRB, PDGFRL, PEAK3, PEAR1, PECAM1, PER2, PER3, PERP, PGAP3, PHACTR3, PHF11, PHLDA1, PIGR, PIK3CG, PIK3IP1, PINLYP, PIPOX, PIR, PITX1, PIWIL3, PKD1L1, PKD1L2, PKNOX2, PLA2G4C, PLAAT2, PLAAT4, PLAC1, PLAT, PLAU, PLAUR, PLB1, PLCD4, PLEKHA4, PLEKHA6, PLEKHN1, PLK2, PLOD2, PLPPR4, PLS3, PLSCR1, PLSCR4, PLXDC1, PLXNB3, PLXNC1, PMAIP1, PML, PODN, POGLUT3, POLQ, POLR2J3, POPDC2, POSTN, POU2F2, PPL, PPP1R3C, PRAMEF1, PRCD, PRICKLE2, PRLR, PRNP, PROCR, PROS1, PRPH2, PRR16, PRRT1, PRRT3, PRSS23, PSG1, PSG2, PSG4, PSG5, PSG9, PSMB10, PSMB8, PSMB9, PSMD10, PSME1, PSME2, PSORS1C1, PTCHD4, PTGDR2, PTGDS, PTGER1, PTGES, PTGFR, PTGIR, PTGS1, PTK7, PTN, PTPN22, PTPRK, PTX3, PXDN, PYROXD2, QPRT, QSOX1, RAB17, RAB27B, RAB37, RAB7B, RAC2, RAD21L1, RAD51AP1, RAET1E, RARRES1, RARRES2, RASGRP3, RASL12, RBCK1, RBM43, RBMS2, RBMS3, RCN1, REC8, RECK, RELB, RELN, RFPL4AL1, RFX8, RGS18, RGS4, RHBDL2, RHNO1, RHOJ, RIBC2, RIGI, RIN1, RIN2, RIPOR2, RIPOR3, RMI2, RNASEL, RND3, RNF112, RNF212B, RNF213, ROBO4, RRAD, RRAGB, RSAD2, RTL9, RTP4, RUFY4, RUNDC3A, S100A14, S100A2, S100A4, S100P, SAMD13, SAMD9, SAMD9L, SAMHD1, SARDH, SBSN, SCARA5, SCARB2, SCG2, SCG5, SCN2A, SCN2B, SCN3A, SCN7A, SCUBE3, SDC1, SDC3, SDCBP2, SDSL, SECTM1, SELENBP1, SELENOP, SELL, SELPLG, SEMA3A, SEMA3C, SEMA3F, SEMA5A, SERPINB2, SERPINB7, SERPINE1, SERPINE2, SERPING1, SERPINH1, SERTM2, SFN, SFRP1, SGCE, SGIP1, SH2B3, SH2D6, SH2D7, SH3BGRL, SH3KBP1, SH3RF2, SH3RF3, SH3TC2, SHFL, SHISA5, SHOC1, SIGLEC15, SKA1, SKA3, SKP2, SLA, SLC12A7, SLC12A8, SLC13A3, SLC14A1, SLC15A3, SLC16A4, SLC16A6, SLC1A7, SLC22A4, SLC24A1, SLC25A22, SLC25A45, SLC28A3, SLC2A10, SLC2A14, SLC2A4RG, SLC2A5, SLC34A2, SLC35A5, SLC35F3, SLC38A4, SLC39A6, SLC43A3, SLC44A1, SLC51B, SLC5A11, SLC66A3, SLC6A20, SLC7A14, SLC8A2, SLC9A1, SLC9A9, SLFN13, SLFN5, SLIT1, SLITRK6, SMAD3, SMIM10, SMIM19, SMOC1, SMOC2, SMPD1, SNAI2, SNAPC1, SNCG, SNPH, SOCS1, SOD2, SOD3, SOWAHD, SOX15, SP100, SP110, SP140, SP140L, SPARC, SPATA1, SPATA18, SPATA4, SPATS2L, SPC24, SPC25, SPDEF, SPN, SPOCD1, SPOCK2, SPON2, SPRN, SPRY1, SPTBN5, SPTLC3, SQOR, SQSTM1, SREBF1, SRGN, SRPX, SRPX2, SSC5D, SSH1, SSPN, SSTR1, SSTR3, SSU72, STAMBPL1, STARD13, STAT1, STAT2, STAT4, STAT6, STC1, STC2, STMN3, STOM, STRA6, STS, STX1B, SUCNR1, SULF1, SUMF1, SUMF2, SUMO3, SUSD4, SVEP1, SVIL, SYCE2, SYNC, SYNPO, SYNPO2, SYNPO2L, SYP, SYT11, SYT2, SYTL5, TAC3, TAF9B, TAGLN, TAP1, TAP2, TAPBP, TAPBPL, TAT, TBC1D2, TBC1D5, TBXAS1, TCF21, TCHH, TCIM, TCN2, TDRD12, TECTA, TEK, TERT, TEX29, TFPI, TFPI2, TG, TGFB2, TGFBI, TGFBR2, TGM1, TGM2, THBS1, THBS3, THEMIS2, THSD4, THY1, TIE1, TIMD4, TIMP2, TIMP3, TK2, TLCD5, TLL2, TLR1, TLR3, TLR6, TM4SF1, TM4SF18, TM4SF19, TMBIM4, TMEM100, TMEM109, TMEM119, TMEM123, TMEM129, TMEM130, TMEM140, TMEM144, TMEM154, TMEM156, TMEM158, TMEM176B, TMEM204, TMEM229B, TMEM236, TMEM255A, TMEM26, TMEM35A, TMEM43, TMEM51, TMEM52B, TMEM62, TMEM9B, TMPPE, TMT1A, TMTC1, TMX3, TNC, TNFAIP2, TNFAIP3, TNFAIP6, TNFRSF11B, TNFRSF14, TNFRSF19, TNFRSF1B, TNFRSF9, TNFSF10, TNFSF13B, TNFSF14, TNFSF15, TNFSF18, TNFSF4, TNNT2, TNRC18, TNS1, TNS2, TNS3, TNS4, TNXB, TOP2A, TOR1AIP1, TOR4A, TPBG, TPCN1, TPM4, TRAF1, TRANK1, TRAPPC3L, TRHDE, TRIM14, TRIM21, TRIM22, TRIM25, TRIM38, TRIM48, TRIM5, TRIM54, TRIM55, TRIM6, TRIM63, TRIML2, TRPA1, TRPC4, TSEN15, TSPAN10, TSPAN15, TSPAN3, TSPAN31, TSPAN4, TSSK6, TTYH2, TWSG1, TXLNB, TXNDC15, TXNIP, TYMP, TYSND1, UBA7, UBE2L6, UCN2, UCP3, UNC13A, UNC93B1, UNCX, USP18, USP50, UTS2B, VAMP5, VASN, VAT1L, VAV1, VCAM1, VCAN, VCL, VDR, VEGFC, VEPH1, VGF, VIT, VNN2, VSIG10L, VTN, VWA3A, VWA5A, VWF, VXN, WARS1, WFDC1, WFDC3, WNT16, WNT5A, XAF1, XDH, XIRP1, XIRP2, XKR5, XKR7, XPNPEP2, XXYLT1, YY2, ZAN, ZBTB38, ZC3H11D, ZC3H12D, ZC3HAV1, ZCCHC24, ZFP36L1, ZMYND8, ZNF154, ZNF233, ZNF235, ZNF25, ZNF311, ZNF418, ZNF438, ZNF460, ZNF541, ZNF575, ZNF665, ZNFX1, ZP1, ZSCAN4
